Source: Rummagene, which extracts columns of genes from supplementary tables. Genes are given as human symbols even where the study used another organism, and not in the table's order.

Genes (38): OSGIN1, IL15, MGST1, EMP1, STK38L, BDKRB1, SLIT3, CXCR4, ERBB4, TXNIP, ING3, PIP5K1A, TBC1D8, INHBA, SFN, RHOB, ANGPTL7, SFRP4, CSNK2A1, PDP1, TRA, MAF, TNFRSF19, TNFRSF9, TKT, ARNT2, UACA, DAB2, TNFRSF11A, HES1, PRDX6, TGM1, NRP1, ANKRD1, SOCS2, MXD1, BCL2L11, CDC25A
Column: OXIMED2013-413024.pdf-2-Gene

Genes (16): G6PD, FGF1, SERPINB2, GSR, BHLHE41, GBP1, AKR1C3, HSPA1B, SERTAD1, GCLC, EGR1, KLF6, ID2, JMJD6, HMOX1, RGS4
Column: OXIMED2013-413024.pdf-3-Gene

Genes (8): CDC25A, TRA, PIP5K1A, CSNK2A1, NRP1, TNFRSF11A, MXD1, TKT
Column: OXIMED2013-413024.pdf-5-TBC1D8

Paper: PMC3800669
